Gene lists read by software from the paper's tables and supplementary files (Rummagene). Names were converted to human gene symbols, whatever the organism studied; row order is not kept.

Genes (7): ADIPOQ, BMP2, BMP4, CFD, GAPDH, PPARG, RUNX2
Column: BJH-199-754-s001.docx-2-Target_gene
Caption: age‐matched to the patient samples. Details of patient samples are provided in Supplemental Table **S1**  Appendix S1  Click here for additional data file

Paper: PMC9828415
